Paper: PMC12894977 (part 1 of 2)
Source: Rummagene, which extracts columns of genes from supplementary tables. Genes are given as human symbols even where the study used another organism, and not in the table's order.

Column: 41698_2025_1270_MOESM1_ESM.pdf-0-Unnamed_1
Genes (6): MRC1 KLRD1 CD38 PTPRC ACTA2 FCGR3B

Column: 41698_2025_1270_MOESM1_ESM.pdf-0-Unnamed_3
Genes (6): CD79A CD3D TPSB2 VWF LYZ PPBP

Column: 41698_2025_1270_MOESM2_ESM.xlsx-Pre-Overview_of_Genetic_Variation_Post_anti-PD-1_Treatment
Genes (15): TGFBR2 XRCC1 ABCB1 BCL2L11 ERCC1 TYMS MTHFR RICTOR IFNB1 GSTT1 EPHA2 GSTM1 GSTP1 MAP2K1 PIK3CA

Column: 41698_2025_1270_MOESM2_ESM.xlsx-Post-Overview_of_Genetic_Variation_Post_anti-PD-1_Treatment
Genes (53): CECR2 DLX5 ARFGAP2 ARID1A ELF3 CYB5D2 TGFBR2 LRRC10 MAP2K1 CYP27C1 IFNB1 SLC35A2 POLR3A NRXN3 MAP7D2 BRWD3 TRABD2A EPHA2 FBXO42 HOXA7 CYFIP1 GPR148 AFAP1L2 MAN2C1 PIK3CG ZC3H12A UBR3 MAST3 TDRD9 RELT ZC3H11A DRD2 PCK1 ABCB1 PDE6C CRB1 ZNF236 MTX3 ZNF618 SSC5D PCDH9 NOS3 ATP1A1 RICTOR OR4K2 CSNK1G2 MUC19 CHMP4B PLEKHG4 COL18A1 MDM2 SDK2 CTBP1

Column: 41698_2025_1270_MOESM3_ESM.xlsx-CellType_TNK_marekrs-gene
Genes (1357): STAM TNFAIP3 NDUFS5 BTG2 RPS25 CLEC2B CHST11 EGR1 RUNX2 IDH2 RAP1B CLIC3 SSBP4 RFTN1 MAML2 MCTP2 IKZF1 YBX3 ARL6IP5 PSMB10 RPL24 ATP6V0D1 RPS4X IMPDH2 TAGLN2 ARAP2 RAC2 KDM6B YWHAZ SNRPG CYC1 EEF1B2 NOSIP ELMO1 FUNDC2 SYK SLC2A3 IL6ST KCNAB2 IKZF2 SNRPD2 GLIPR1 PPP1R12A ARL4C ELF1 EEF1A1 VPS26B PLAC8 JAML IQGAP1 RCAN3 MSL3 PNRC1 STARD3NL RPL30 RASSF5 CYB5B KLF13 PPP3CA TOX ARMH1 ATP8A1 MIDN POM121 MAP7D1 IL18R1 CSK SUN2 CMPK1 TSPAN14 DAXX RHOG BTN3A2 HSPA5 CXCR3 PIK3R1 MXRA7 OS9 SESN3 PLCB1 DERL1 ST13 NEDD9 DTHD1 VAMP8 HEXA RRBP1 PAXX THOC3 RPS20 LPCAT1 FOXP1 FBXO7 NDUFS8 ANXA2 RASSF1 PHACTR2 NEK7 RPL27 LDLRAP1 ZBTB38 C1orf21 SESN1 IL32 REL PTPRC CTSD RPSA GNG5 BACH2 CAST EVI2B ARFGAP3 RASA3 SOCS1 CD69 RGS10 PRDX1 HNRNPLL COL6A2 GLRX PCMTD1 AGTPBP1 SLAMF1 EIF4B ANK3 LPAR6 IL18RAP BHLHE40 PTPRM PITPNC1 GNLY GIMAP7 RAP1A PABPC4 CUTA ARPC5 XAF1 PTPN6 TBXAS1 RNF19A CCDC107 H1-10 AHNAK ACTN4 KLF6 TBX21 PTPN22 AKR1C3 THEM4 ABHD17A VTI1B MT-CYB RHOH PDCD4 CD7 SAMHD1 DECR1 HSPH1 PCBP1 HPCAL1 SMAP2 CCDC167 MYOM2 ST8SIA4 MYL12A CTDSP1 JAK1 ZBTB7A GPR174 VPS37B MCUB MGAT4A VPS26A APOL6 CYLD MRPS12 RPS6KA3 DIAPH1 USB1 CNN2 SYNGR1 CD52 ELK3 RASSF4 CDK2AP2 ZAP70 CRLF3 HLA-DPA1 ATXN1 PKN1 GLG1 JUN MAL GRAP2 VASP CD3E RGS19 SIT1 STMN3 MBD5 TGFB1 NUCB1 NLRC5 SEPTIN6 SCAMP2 CCDC88C ZNF652 TMX4 CTBP2 DGKD RALY SYT11 SELENOS CCR6 ITCH PTPN7 CYB561D2 DNAJB14 NSG1 CAPZB BLOC1S1 PRDX6 BTG1 RAPGEF1 ANXA2R RIN3 DENND2D CORO1B IGFBP7 ZBTB20 ARHGAP9 ATP6V1F SLC20A1 IFNGR1 TWF2 NR4A1 GUK1 SIPA1 SEMA4D IRF7 DNAJC1 HAVCR2 PRDX5 ATP5MF FXYD5 TMEM63A IL10RA CHST12 RHOA GIMAP4 PDE4B ARHGAP15 EIF5B DGKZ TMEM123 RPL4 ZFAND3 SAMSN1 FAAH2 COP1 STX16 POLR2L CTSB RSL1D1 RPL6 ETS1 NCR1 CASK STK26 PNISR TIMP1 ARHGEF18 NME2 TMIGD2 CLASP1 ESD PSMC4 CXCR6 IRF2BP2 KLF2 ARL14EP ARHGDIB SRPK2 AKAP13 GZMK LDHB PTPN4 ATP5PB ACSL5 RAB27A EIF3E SSR3 ZFP36 NCOR2 BRK1 PLCB2 NFATC3 FLOT2 PDIA4 ZC3H12A WIPF1 RAC1 UBE2E3 ITGA6 DPP4 CD81 CCNL1 RGCC SERPINB6 ZBTB16 PPIA TTC39C RASA2 ACAA2 TPP1 RPL10A SH3BGRL3 PZP LST1 FGFBP2 HSPA1B CD47 ZFAND6 PPP2R5C UBE2L3 FOXP3 CX3CR1 MT-ATP6 EEF1G ANXA5 SYTL1 CCR7 UBA52 ITPKB QKI CXXC5 CISH BSG LIMS1 RAP2B GTF3C1 ASAH1 NUCKS1 FIBP LRP10 MDFIC SHISA5 C1orf162 ARPC5L RAB9A UCP2 GZMA RAB37 MT-ND6 CD40LG COPE HLA-DQA1 DBNL TMSB10 PAG1 KLRD1 STK38 RPL7A SLC44A2 DNAJB6 CLDND1 AFF1 DDHD1 DPYD DAZAP2 RB1 APMAP SFT2D1 NFKB1 PATL2 NT5E PSMB1 NAA16 SATB1 STK17A TCF25 SRSF7 TNFRSF18 SOCS3 TTC38 TAB2 ITGAX PSMB3 GSTK1 PLEKHB1 TMEM219 EMP3 CREM DDOST PPIB CCND3 DBI FYN GLUL RPL36AL GATA3 RPS9 ARF1 ARID1B TIGIT FKBP2 EEF1D BBS9 BST2 SRGN RPS5 TRABD2A PPP2R2B RPS12 ABRACL AOAH ADAM10 MGST3 NIN PPP3CC MED13L UHMK1 RAB29 DIP2A LEF1 RPL37A TNFSF10 UBB UBE2S PDE7A VCL SH2D1A HM13 BRD2 COTL1 LGALS1 FBXW5 DCXR FLNA PDIA6 ACP1 TFDP2 RHOF SELPLG CALR RNF213 SEPTIN9 RPS2 RPL18 MT-CO2 PRKACB DNAJB1 HSPD1 USP28 RPL7 PLCG1 HERPUD2 RAP1GAP2 BTN3A3 ZEB2 CCL4L2 RPS16 ABI3 CD8A DNAJA1 RNASET2 TNFSF8 GK5 IL2RG RPS3A SDF2L1 UFC1 H2AX PFKL RPS27 TMEM238 DOCK10 LIMD2 NAA38 CHD3 SSH2 PLCG2 ATP2B4 CD300A ZMAT2 PTGER4 EML4 STXBP2 CD244 TCF7 FCRL3 TTC3 SPINT2 CST7 PACS1 PRDM1 DEGS1 RPS28 TMX1 PLAAT3 TNF ATP2B1 HIVEP3 PTPN12 CEP78 BCL2L1 CITED2 HLA-E NPRL2 PREX1 USP24 SKAP2 EIF3F BANF1 WDR1 SGCD ARPC2 CYFIP2 XBP1 JARID2 CLTA MRPS6 NCALD CYTH1 CLIC1 RANBP1 ALKBH7 TRAT1 MT2A C12orf75 ACTR2 ARL6IP1 AGTRAP GLIPR2 ITGB2 STAT1 IL2RB MAPK1 HLA-DRA AKNA FOSB DUSP2 ARHGAP30 TGFBR1 SRSF9 TXN PTPRJ CD44 INPP5D LCK AQP3 CMIP KDELR2 RPL3 ACTG1 ERN1 FAU CTSC VIM DDX17 AXIN1 CRIP2 APBB1IP ARHGDIA ADSL PPP1R2 IGF2R ADD3 ITGB7 PKM RPL13 TBC1D4 DDIT4 BCL11B EIF4G3 S100B TYROBP LY9 H3-3A DGKA RGS3 LDHA COX4I1 TRPV2 HLA-DRB1 MKRN1 GTF3A CD8B RPS10 EOMES ADAM8 MKLN1 DUSP1 PRR5 GPAA1 NKG7 CTSA CDKN2D PLCL1 RPL36A TPM3 RPL32 ITGAL MYL12B NOP53 RUNX3 NACA EIF2AK1 RPL37 ANKRD44 NPC1 EIF3H HMOX2 RAB8B RAB11FIP1 ITM2C KLRK1 RIPOR2 CD164 GPI CD160 GALM SEC61B UBC RPL9 NCK2 PIM1 IFITM2 CEBPD SKAP1 EIF3L PPP1R15A PRR5L MALT1 HIPK2 HLA-A TMEM9B CD226 HSPB1 SYNE1 SFXN1 AKR1B1 KCNA3 RAB5C TMEM131L PLP2 HSP90AA1 RPS7 ODF2L RPL23A PGAM1 ZFP36L1 H2AZ1 APBA2 ATM GSAP CD63 PPP4C TINF2 POMP FDPS VAV3 C9orf78 PTPRA ITGB1 R3HDM4 IPO7 TMEM59 PYCARD CD28 S100A4 ATP5MK HSPA1A OXNAD1 PARP15 LAMP1 TSPYL2 SERPINB1 TAGAP S100A11 CLEC2D IQSEC1 NT5C MYO1F ILKAP ELOVL1 BZW1 TSC22D3 FOXO1 ARHGAP45 KIR2DL3 SPN MTSS1 PAM ITK MOB1A FTH1 PRKAR1A RPS29 PSMA1 RPS24 LAT2 ADRM1 CD3G CANX GNG2 PTPRE EVL RACK1 SLC1A7 TMEM50A ANXA6 PLEKHF1 LFNG CLNS1A RPS14 PCED1B COX16 PEBP1 CD48 EFHD2 EIF4A3 CNIH1 DYNLL1 HDDC2 PLAAT4 ATP5MC3 NDUFV1 TMEM109 TSEN15 KLRG1 CD99 JAK3 GNAI2 RPS13 G6PD RPL23 LYN RPL5 CPT1A TAOK3 RPS8 SNRK CD55 LAG3 OAZ1 DENND1C KIR3DL2 APRT SELENOM DMTF1 ATP6V0B TMBIM6 PLEKHA1 OFD1 TRADD ARL15 JAZF1 PHF21A ANXA7 RABEP1 FNDC3B OASL OSTF1 NR4A2 SERTAD1 CARS1 MACF1 BIN2 RPL28 IFNG IDI1 SELENOT RPL15 CD320 RPS3 SYNE2 TNFRSF4 CALHM2 EPB41 HNRNPA2B1 CCNI CCNH TRAPPC1 GNPTAB SLC4A10 EZR COMMD6 IDS GABARAP HLA-C SF1 USP10 PFN1 SEPTIN7 SPON2 GIMAP1 RPS21 AUTS2 NCOA2 ARF6 RPL17 PPP1R18 DBN1 STX8 HMGN3 STK39 IFI27L2 NAP1L4 TESPA1 TUT7 GZMB SERP1 IL7R RPS15 UBXN1 RPS19 RPL18A SLC15A4 TRAF1 HSP90B1 ANP32B RCSD1 TMEM204 PRELID1 CDC42EP3 GPX4 NECAP2 CDC42SE1 RBMS1 IFI16 ABCF1 FERMT3 HOOK2 LAPTM5 KRAS RNF130 SHMT2 GPR141 RSL24D1 SRP14 PIP4K2A FCRL6 CD2BP2 ABHD14B FUS ADRB2 PTGDS ROCK1 TECR SAT1 MYDGF TUBB MYC CD4 PRR13 RNF167 MIF ZNF22 RPLP1 OSBPL5 RPL13A BCL2 CMTM3 NMUR1 KLRB1 PDIA3 CD38 PSMB9 NDUFB2 MED15 CD74 FAM13B EIF2S3 GZMM LMAN2 MZT2A CXCR2 PSIP1 NCOA1 ARID5A INPP4B PECAM1 CTSS PPP1CC EIF4EBP2 CDKN1A PXN TXK ARID5B CCL4 NCAM1 TNFRSF25 FASLG LYAR EGLN2 DOK2 GPR183 SLAMF6 ASCL2 MAPRE2 TMEM243 OSTC ZNF683 FAS IKZF3 RPL36 CDC42 BTN3A1 RPS27A BABAM2 VPS13B THEMIS2 HMGA1 PYHIN1 RPL14 RTN4 PLSCR3 C12orf57 CELF2 ACTB RPL41 COX8A RBBP4 NDUFB7 MT-CO3 MT-CO1 TET2 TMEM14B SARAF RPS26 IFT25 CCDC124 FCGR3A TUBA1B PPA1 TSPAN32 CYRIB PRKCH RPLP2 CFL1 KIF21A TMEM14C NPM1 RPL11 NCR3 UBE2V1 AIF1 NIPAL3 TPM4 ACTN1 TMED9 RPL31 GYPC LPP CXCR4 GMIP HSP90AB1 PLEK SZRD1 FKBP1A PTGDR BTF3 ZNF600 ACADVL CSRNP1 SLAMF7 TNKS POLR1D NDFIP1 SPPL2A PIK3R5 C18orf32 SLC75A1 SH2D1B GNB1 JUND MRPL51 KLF3 LTK ADD1 SELL LTB ATOX1 RPA2 FLT3LG GAPDH PRNP CD3D PRSS23 ADGRG1 SASH3 PICALM PFDN5 ALOX5AP LILRB1 ATP1A1 SPCS2 PTP4A2 MAP3K1 HCLS1 FKBP5 ARPC1B RPLP0 SIRPG GDI1 ARRB2 TRAPPC10 HSH2D GTF2A2 STOM ADCY7 LETMD1 MZT2B STK24 SETD3 THEMIS NCKAP1L APOBEC3G EEIG1 SELENOH RABGAP1L KLRC1 TMSB4X SEC11A ID2 HNRNPA1 H1-3 OCIAD2 ANXA1 RPL29 ARHGAP25 DNPH1 RPS18 COPZ1 PNP RPL19 FYTTD1 POLR2G YWHAQ HLA-DPB1 TENT5C RGS1 S100A10 SCLT1 IVNS1ABP RASAL3 SPTAN1 STMN1 PTMA CDK17 LITAF TAP1 CHD9 BIRC3 CCDC85B NHERF1 SYTL3 PPP2R5A MBNL1 LAIR2 ICAM2 RO60 YPEL5 CTBP1 RPL35A NDUFA1 GPR65 SYPL1 F2R TNFRSF1A TSHZ2 MCRIP1 HLA-B CD82 MIF4GD ARRB1 IFITM3 CYBA TPST2 GIMAP5 ARL5A INTS6 TNFAIP8 ARHGEF3 NAP1L1 SUPT3H SERINC5 MPP7 STT3B MMP24OS RBBP7 SDF4 MLLT3 TC2N BLTP1 LY6E XCL1 CD53 TSEN54 UBQLN2 CASP1 NELL2 SH3BP5 PSME2 DIPK1A PDAP1 UBALD2 TRIR ITGA4 PARP8 KLRC2 CD6 CD5 RORC PHB1 NMRAL1 GADD45B TGFBR3 RPL8 RPL26 MLC1 SNRPN UXT BATF ITM2A H1-4 IL6R CALM1 SPCS3 PLEKHJ1 PHF3 LNPEP CYTH4 CMC1 FLOT1 IFITM1 ABLIM1 ABI1 SNTB1 TPT1 CCL5 TAPBP SUSD3 TLE5 TNFRSF1B OGDH RPL34 YWHAB IER2 IRF1 LSP1 SACM1L SERF2 PRKCB MBP FYB1 TXNL4A CDC14A ZFP36L2 GPSM3 NBN HOPX HLA-F PPM1L KDM5A NFATC2 SAR1A PIK3IP1 PSMD13 S1PR1 CD248 NFKBIA SH3YL1 PDGFD ICOS TXNIP BEX3 RPS23 PBXIP1 CISD3 RPL27A RBFOX2 FCER1G PTBP3 RPS6KA1 LDLRAD4 ZDHHC20 GYG1 SYTL2 S100A6 SNRPB KLRF1 DSTN TPI1 JUNB SOD1 FKBP11 DHRS7 VPS4B CKLF ARPC3 CD27 RPL12 SH3GLB1 STAT4 PSAP PRMT2 RPL35 GZMH HLA-DRB5 SMDT1 CNST LTBP4 ACTR1A TNRC6B FOS TOB1 RPL38 ARHGAP26 WAS PABPC1 XCL2 BTBD9 FDFT1 PSD4 MATK ZNF331 TUBB4B TOMM7 ACTR3 TBC1D10C ADGRG5 ANXA4 CBLB PPP1CA TUBA1A CAP1 SLC38A2 TSPO IQGAP2 DRAP1 LGALS3 RAB1B SCP2 TRPC4AP CD247 MIEN1 ADK LCOR CD2 CCDC82 S1PR5 PTPRCAP YWHAH TES HCST SH2D3C CORO1A PRKCA CAPN2 FAM162A P4HB FGR CDC25B PRF1 UTRN STING1 MT-ATP8 CTSW GBP5 RSRP1 MYO1G MTPN CD96 GSN CAMK4 POFUT4 ELF4 STK10 GSTP1 LYST MYL6 RPL22 ILK TLK1 ZC3H15 LSM5 LASP1 CCR4 UCHL5 SH2D2A RHOC RPL10 TADA3 PHPT1 TUBA1C COX7C RPS15A CHMP7 APOBEC3C TLN1 PSMA6 TBCB EEF2 AP2M1 NUCB2 MAP3K8 CRIP1 RING1 APOO PPP5C LEPROTL1 SAMD3 NSA2 CCDC69 TOMM20 HIVEP2 PIM2 TBC1D22A UBE2A CAPG MYD88 EXOC4 PRDX2 KDM4C ITGAM RPL21 LCP1 RORA PTGER2 PDE3B PSME1 SPOCK2 RPL39 PHF1 RPS6 NSD3 MAP4K5 PPP1R14B TPR TSPAN2 ADGRE5 MYBL1 EPSTI1 MT-ND5 SNX5 MSN RAB3GAP1 HINT1 PCBP2 MAD2L2 TBC1D5 PTPN18 CHST2 CAPNS1

Column: 41698_2025_1270_MOESM4_ESM.xlsx-DEG_CD8_Teff_Tumour-gene
Genes (201): SUMO2 SLC38A2 MXD4 DRAP1 WBP11 TAGAP IFI16 LAMP1 TLE5 MESD EIF3L HNRNPA3 H2AX PTPN6 CSTB DDIT4 RPLP0 STAT1 SERTAD1 SELENOW TOB1 TPT1 NFKBIZ RPL14 SDCBP TUBA1C GNB1 PABPN1 CASP4 NFATC2 SFPQ RNF149 PRKCH CHD3 RAC1 RPS29 ACTG1 CD69 IFITM1 IFI6 ARPC1B APRT SCAMP2 RBFOX2 GRK6 NFKBIA HLA-C PTPRC RPS3 EEF2 GPS2 RPL22 SF3B1 GTF3A RPL27 DEK MT-ND6 SOCS1 HLA-DPB1 CCNT2 CCL5 EIF3A GNG2 GADD45B MOB1A RPL18A CGGBP1 SUN2 ZBTB7A CENPX CD83 COTL1 BTG1 PRDM1 ADAR GZMK HLA-B MAX ZNF394 ABI3 HLA-E MT-ND3 XCL2 LY6E FAM107B HEXB RPS27 XRN2 SF3B2 CD81 TAP1 TSC22D3 TAGLN CST7 ANKRD12 DEF6 ISG15 MT-ND4 DNAJC7 SLC2A4RG REST TNRC6B SYNRG PLAAT4 SNRPG CRIP1 TMEM258 GRK2 APMAP MKNK2 RPS5 EEF1A1 SLTM EPB41 NAP1L1 ATP5F1D ATP5MC2 TAF10 JUND COX7C MX1 TRIM22 APOBEC3G RANBP2 IRF2 LIMD2 TMPO ZFP36L2 NR3C1 CDKN1A MT1E LCP2 PSME1 RPS6 COX6A1 RNF213 CSNK1G3 STK24 SLC2A3 EIF3H STK17A TAF7 CDV3 EIF4A3 GZMH RNF19A CLEC2B EIF3E S100A11 PSME2 CD48 FKBP5 VAPA IGFBP7 KLF13 RUNX3 CDK17 PRKCB EVL NUFIP2 PSMB9 PSMB8 CXCR3 MAPK1IP1L DNAJB1 LAG3 RPLP2 CCL4 XRN1 KLF2 HLA-DPA1 HLA-DRA TMSB4X LDHB REX1BD ARHGDIA CD74 TCEA1 THEMIS PCBP2 CXCR4 TUBB4B STMN1 IRF7 CCL4L2 SYNE2 TAGLN2 RSRP1 TMF1 GIT2 BLOC1S1 RPL6 NDUFB1 TGFBR2 B2M HLA-DRB1 IFNG KMT2A INPP4B GBP5 RPL3

Column: 41698_2025_1270_MOESM4_ESM.xlsx-DEG_CD8_Teff_Tumour-ENSEMBL
Genes (198): RNF213 RPLP0 EEF2 REX1BD CD74 SELENOW SF3B2 EIF3A MX1 RBFOX2 CGGBP1 CCNT2 RSRP1 SYNE2 WBP11 RPL27 VAPA TMEM258 RPLP2 JUND HLA-C INPP4B EVL ABI3 MKNK2 IFI16 PSMB8 LAMP1 SLTM DNAJC7 MXD4 CLEC2B LIMD2 MAPK1IP1L CCL5 CCL4 SLC2A3 PRKCH LY6E MT1E NDUFB1 TAGLN PSMB9 HLA-DRA ZBTB7A RUNX3 NFKBIA RPS3 REST TOB1 TUBB4B DEF6 GZMK IRF7 GTF3A RPL22 ZFP36L2 XCL2 XRN2 TGFBR2 DEK HLA-DPA1 COX6A1 S100A11 CCL4L2 APRT ISG15 COTL1 PSME1 CASP4 SLC38A2 SUN2 CDKN1A HEXB B2M CD81 DDIT4 MOB1A PLAAT4 STAT1 ANKRD12 STMN1 TAGLN2 APMAP LCP2 TCEA1 CSTB SF3B1 NFATC2 PRDM1 TAF10 THEMIS ATP5MC2 TMSB4X NFKBIZ TAP1 RPL18A APOBEC3G EEF1A1 RPS27 TUBA1C TLE5 CENPX LAG3 GNG2 IFI6 NUFIP2 RPL3 HLA-E CD48 HLA-B GRK2 MAX CDV3 RPL6 PTPN6 IFNG HLA-DRB1 EIF4A3 ADAR SLC2A4RG IFITM1 SNRPG NAP1L1 TMF1 FAM107B HLA-DPB1 XRN1 RPL14 GNB1 STK17A IRF2 SYNRG CHD3 ATP5F1D ZNF394 KLF2 EPB41 TAF7 EIF3E CST7 TMPO ACTG1 TNRC6B DNAJB1 GIT2 RPS5 GRK6 RPS29 LDHB TSC22D3 GZMH STK24 TAGAP RANBP2 SDCBP BTG1 ARHGDIA ARPC1B EIF3L CD83 KLF13 MESD TPT1 CDK17 PRKCB CRIP1 SERTAD1 SUMO2 COX7C PTPRC TRIM22 RPS6 SCAMP2 GPS2 KMT2A BLOC1S1 GADD45B SFPQ CD69 IGFBP7 FKBP5 PABPN1 RNF149 H2AX NR3C1 SOCS1 HNRNPA3 RNASE1 DRAP1 CXCR3 PSME2 PCBP2 CSNK1G3 GBP5 RNF19A EIF3H CXCR4

Column: 41698_2025_1270_MOESM4_ESM.xlsx-DEG_Fibroblast_Tumour-gene
Genes (1372): URM1 RGS10 IFI16 NASP SPRY1 OXA1L CLK1 DLC1 ISCU SELENOF MRPL40 FXYD6 DAB2 RHOB DNAJB1 ANKRD12 TMEM9B KIAA0930 SLC35B2 COPE ZRANB2 CSGALNACT2 DSTN PLSCR1 MED13L TIMM8B IMMP2L BCAP29 YIPF2 TMEM165 GNB1 ISG15 TPT1 FBLN5 FOSB CALHM2 ECHS1 NR1H3 GOLGA4 TRAM1 BLVRA AHNAK CLNS1A HPF1 AR CCDC50 LONP2 SSR2 TMEM14B C1QTNF7 TMEM106C THBS2 FGFR1 RAP1A PBX1 HCFC1R1 DRAP1 GRN GOLGA2 RNF7 GSTO1 NXN DCN TMEM14A MIER1 RPS18 ERP29 UBE2S HEXB IGFBP2 XRN1 ADAM10 CPZ SLC25A37 CAPZB RALA MT-CO2 TPGS2 ADM IL15RA SNAI1 UFD1 IMP3 METTL26 COL5A1 ALDH1A3 SH3BGRL UNC50 CUTA C3 FAT1 TM2D3 APCDD1 SMS SYNGR1 CIZ1 PPP1CB TP53I13 COX6B1 SOD1 ROMO1 RAI14 COX7B YY1 CYP1B1 NUDT4 NAA38 FUCA2 MYH11 SNRPN SNU13 PTOV1 EMILIN1 GSTM2 MRPL22 GET3 MMP23B GPNMB GNS RPS10 BLOC1S1 SH3KBP1 RBFOX2 TSKU NHERF2 HNRNPA1 PPIB RPS15A ANAPC16 RHBDD2 COL6A2 SNX5 ABCA8 NES OLFML3 PRR16 ERGIC3 SUMF1 LRP10 ZNF106 CAV1 PRRX2 YWHAH DIO2 HSPD1 SPEN RPL28 EPB41L2 RTF2 NDUFB1 VAMP5 PGM1 IPO7 ANGPTL2 NIFK HTRA1 ADD3 FAM3A ASXL1 TMEM35B AZI2 UQCC2 NUDC LSM2 CHLSN HM13 AP2S1 KLF10 MRC2 TBX3 IGF2 SRP19 HIPK3 MAPKAPK2 PPP1R11 SDF4 JMJD1C ALDOA IFT22 PPP2CB TYMP TUBB SF3A1 MFGE8 PPP4C BLVRB TIMP2 RPL19 HEBP1 OPTN PLXDC2 HSBP1 PLEKHF1 HSP90B1 N4BP2L2 STAG1 SLC2A3 CEBPB TMEM50A TPM3 SSB GNPDA1 ARMCX3 CREB3L1 SHISA5 SH3GLB1 DIAPH2 SNRPB PDPN IFITM1 TSC22D3 NDUFS4 HPSE2 ACTA2 PGRMC2 ANK2 TWF2 EGFR DBNDD2 GNB2 S100A11 C6orf89 SMPDL3A SLC40A1 PTEN SPCS1 PUM1 CCNH EMP2 LAMB2 ESYT2 MAP1B ARL1 AKR1B1 SERPINF1 SH3BP5 AKR7A2 MIA3 PRDX4 LAYN PDLIM7 CSTB BHLHE41 ECI2 RASL11A MDK EDF1 SERPINE2 NEDD8 BCL7C RTN3 CCDC124 NDRG2 CARHSP1 OAF FHL3 PLK2 CCN1 CHMP5 ASCC3 COL6A3 CENPX DNAJC10 MEA1 ASAH1 DERL2 MAP2K2 PNPLA2 C1QTNF5 SERINC5 ACTN4 ARHGAP10 FBLN2 VAT1 HSP90AB1 DENND2B GSTM5 RPL11 BDH2 MTHFD2 PCOLCE IFT57 CYBRD1 CTSA PSAP RPS19BP1 HEYL PCMTD1 YIF1A STAU1 MRPL14 PTPRG TMEM98 RARG GAS7 TCEAL7 EBPL MFAP2 TM2D1 COPZ1 AK2 PLPP5 HLA-C PSMB8 IFI27 PARP14 PLAC9 MARCKS TMEM59 HECTD1 ZMYND11 PTTG1IP CPXM1 CNTN4 HIBCH LRFN5 EFEMP1 PLOD2 USP16 APH1A RPL24 TXN2 ANTXR1 MESD SUMO1 ECE1 SOD2 PSMA1 ATP5MF BAMBI DPT TSPAN4 GPX8 MSRB2 CPVL ST3GAL4 ARGLU1 ATP5F1D LY6E HSPA1B F2R PROS1 SRSF3 GAS6 SH3PXD2B MX1 PRPF40A REST PDE5A RNASE4 EIF3M ADRM1 SLC44A1 TRIM22 PCBP2 AP3B1 MAFB CCDC71L SRSF9 BAG3 PRSS23 SUCLG1 PLPP3 CSRNP1 ECH1 B2M OLFML2B CCPG1 TSC22D1 GNG12 C1S BIN1 H3-3B GNAS CORO1B CAPN2 SESN3 EIF1B TGFB1I1 GXYLT2 CLTA ARCN1 COG5 TCIRG1 TMBIM4 MYL12B PSMD11 HES1 PLTP TUBA1B ZBTB16 EIF3F UROD CDC26 GREM1 FUS PGRMC1 SSR4 INHBA MT2A MRPS26 PSMA3 EFHD1 MPV17 CD276 RBM3 DNM1 NRIP1 SPG21 PPP1R10 SF3A3 DCTN2 ABLIM1 IGF1 NDUFA11 GBP2 FTH1 GYPC SPTAN1 UBE2M ANKRD50 ODC1 HEBP2 RPP21 TWIST1 HLA-A C1R PRDX5 DRG1 DDIT4 CLEC2B GLRX5 SPHK1 TRIP6 PKN2 BAD KDM1A UQCRFS1 IFIT3 PHC2 GOLGA7 EEF1G NOL7 PSME2 ING4 COA3 EDIL3 SCPEP1 FOS RAB13 GLO1 RBX1 UACA CTSD STAT2 NBPF1 PCSK7 FAM114A1 FXYD5 LRP1 CAPRIN1 LIMA1 CAMK2N1 PTGES SSR3 MGST1 KLF9 TMEM204 MXRA7 PRELP RNH1 ATP6V1F MTDH TMED4 NDUFS6 VPS35 ALKBH7 LRPAP1 EBF1 KLF3 CDKN1A NEU1 SPON2 LTBP4 GLMP TMEM219 MYOF ZFP36L1 TRIR DDX17 STAT1 THBS1 RPL36 VEGFB PTK2 DCTN1 NR2F2 TEX264 DST CFD BDP1 APP RCN1 ZEB1 LGALS3 DBN1 ZBTB20 PSMG2 APOE CCS ECM1 ARL16 THRA ATP6V0D1 TCEA2 SERPINE1 PDLIM1 MYLK UBL3 TMEM179B SLIT2 COMMD2 PRPF6 PHLDB1 PPP1CC ENDOD1 RAP1B TCEAL1 METTL9 SDCBP TAX1BP1 NT5E TUBB4B PLIN2 COL14A1 MICOS10 VPS28 VCAN NT5DC2 MAP4K4 EPHA3 MYO1E MBP LHFPL6 NPC2 PHPT1 CXCL14 FBLN1 NINJ1 GADD45GIP1 HOXD11 HNRNPF PABPN1 GUCY1B1 P4HA2 FCGRT IRF2BP2 SLC38A2 CERCAM HSPB6 MT1X CNRIP1 CIAO2B NDUFAF3 PLAT REEP3 NAPA SAMD11 UQCRC1 RRAGA S100A4 PRMT2 INTS6 TSPO ERP44 SOX4 MZT2B SCAND1 PCBP1 ZNF706 CCNY KEAP1 DYNC1H1 S100A10 CTBP1 CCNDBP1 MAX TMEM208 PRRC2C LPP TTC1 HOXA10 ISOC2 CYCS HINT1 GARS1 DNPEP GTF2E2 CCNL1 AUP1 APOD KDELR1 BRD4 CEBPD PCYOX1 TCF21 RPL36AL SKIC8 GNPTG IGFBP6 SH3BGRL3 CLIC1 CXXC5 DOCK1 ARMCX1 ADI1 ETHE1 RND3 CUEDC2 MTCH1 POLR2B APPL1 SFRP4 KMT2A S100A16 TP53BP1 PTGDS SPON1 DPYSL3 MSN SNRPD2 FBXL5 RSRC2 POLR2A ATF7IP RPL30 NEXN SQSTM1 TMEM176B DECR1 HSPE1 MMP2 SREK1 SMIM15 SNED1 RPL14 MYH9 ID1 JAZF1 CHPT1 ICAM1 CITED2 FOXN3 CCDC85B MRPL36 PAMR1 PPP1R12A ZFYVE21 VPS36 FHL1 FBXO32 LSM7 HLA-E NUFIP2 SMIM26 WDR74 TMEM176A BCAP31 ENY2 COL6A1 PTGIS DDAH2 H2AZ1 PLPP1 RBPMS DDOST PPP1R14B TMEM47 SRSF2 CD99 TNS2 TWIST2 COX5A MAPKAP1 CD63 TNFRSF1A IGFBP5 RPS11 CBX5 RAB32 OSR2 SNX6 MYDGF C1orf122 MRPL37 XAF1 LMAN1 GCC2 DEPP1 PTPN12 FAM50A PHLDA1 ADAMTS1 MAZ SLC25A5 RPL36A DPY30 ERGIC2 M6PR ACAP2 ANAPC11 NOVA1 EDNRA DNAJA2 MZT2A CNTLN CXCL12 UBE2L6 EPS8 ADAR LZTS2 ZBTB38 SLC25A39 ROCK1 UAP1 UBE2B TRA2B PCDH18 MRPL18 EXOC7 TMEM256 WNT2B LGALS3BP PER3 A4GALT ID4 TNFSF10 COQ4 MBNL1 RSU1 FOXO1 TMEM14C TRAPPC5 RNASEH2C MRPL33 TNXB OS9 SYNPO2 FBXO17 FBXW5 GPC1 BACE2 SNRPE PPA1 C7 RPL27A SAE1 HMGXB3 TGIF1 EGR1 ALDH1A1 RAB9A POSTN GINM1 HLA-B CST2 TIMP3 SUPT16H NR4A1 GTF2B C1RL DPM2 HUWE1 ETV6 AGTRAP FKBP9 TBC1D2B DYNC1I2 MAP3K2 ARHGDIB ID3 ZMAT2 HSPA1A ORMDL1 CTSH CTSK HACD3 DDX42 C14orf119 NOTCH3 SETX TGM2 CBLB DGCR6L ISYNA1 ACP5 CRIP2 BACH1 FAS VGLL4 NTAN1 GOLM2 NFKBIA IL33 COLEC12 RERG FAM89B SMAD5 NOP53 CSNK1A1 IRF2 SOD3 IFI6 CHD9 QKI PDGFRL RNF187 NDUFS7 CIB1 RGS5 SRM COPB1 GEM IDS THYN1 LAMP2 ATOX1 CLIC4 CD248 BST2 CHMP4B ATRAID RSRP1 TCEA3 UCHL1 TNKS2 PDLIM5 RTF1 NUPR1 NME2 TMEM147 SRPRA RIN2 HSPA5 AEBP1 CRELD2 LITAF RPS19 TPM4 PDLIM2 CRIP1 HSD17B11 GTF2H5 DTWD1 KIF2A MAN1A1 HTATSF1 ZFHX4 IER3 GPX1 IARS2 KRT19 PRXL2A SEC61B S100A6 MDH1 SLC39A13 CYTH3 NFYB ZFR TNS1 RPS15 H1-0 RASD1 GFRA1 PTN FKBP8 COX14 EMP3 CDIPT MYL6B LMOD1 SDF2 SORBS1 SGCE EVL SF3B2 FKBP7 GNAI2 SRPRB LAMA2 LBH CALM1 AOPEP TOP2B RACK1 GSDMD MORF4L2 IFNAR1 CCND3 ARPC3 DDB1 MRPL57 IGFBP7 ELN ZCCHC24 DKK3 F10 ADAM33 CMPK1 IL32 BEX4 CLIP3 S100A13 FARP1 REX1BD CLU NR4A2 PLOD1 MSRB3 CLMP PNISR PRRX1 RNF167 CFDP1 TAF10 MOXD1 ANXA5 MRPL27 MT-ND1 SELENOM CAST TCEAL3 MCL1 ESR1 TGOLN2 TFDP2 DAD1 STK24 MFAP4 CRYAB MFSD1 EMC4 STOM TM2D2 AKR1A1 CCND1 RAB3GAP1 PTGES3 HSPG2 RAB5IF QSOX1 RFC1 A2M SF3B5 MPC2 CTSL NOSIP CLSTN1 GPBP1 DHRS7 JUN UBE2I MOCS2 MT-ND5 ANXA4 MTPN CKB CYBA LRRC59 CDK4 PCBD1 COL5A2 GPX4 ATXN7L3B CDK14 ZC3HAV1 NRDC RPLP1 PI16 REV3L H1-10 TMX4 HP1BP3 AGPAT2 DSE LMCD1 NPDC1 BAG1 SUDS3 FTL SPPL2A CHID1 PPP1R15A PGLS TMED10 C11orf96 HEXA TPGS1 CPED1 UBL5 CHPF SVEP1 ARL6IP5 VASN MT1E TCEAL4 BASP1 CD81 CBX1 GLUL BUB3 CDC42 ASAP1 TMEM258 OLFML1 BNC2 YIPF3 RNF24 CNOT4 TRIO ITGB1 R3HCC1 RNF114 TM9SF1 TMSB10 BGN CCDC80 PSMB9 CTNNA1 CWC15 PIN4 KLF6 GLS NOP10 ZNF503 MARVELD1 CAND1 TXNDC5 CRYBG3 EEA1 LTA4H SHFL TBC1D5 RAC1 ERLEC1 PLAUR KAT6B FGF7 RAB34 DNAJB12 MAGEH1 MRPL11 NDN TUSC3 ATP6V1E1 TFPI LTBP1 DHX36 SLC25A6 UBA52 ASPN POLR2K CTTNBP2NL RABAC1 CPNE1 SP100 PRCP WDR1 TRHDE FBXO7 MAD2L2 SH3PXD2A LSAMP G0S2 SCARB2 LAMB1 SVBP COL1A2 IL6ST MGP SAR1A BCL3 UBA2 NUCB2 TLE5 NDUFS3 TPM2 PMP22 EPRS1 SMIM3 DAP HSPH1 HDLBP TPRG1L SEMA3C ATP5ME CST3 FKBP5 IL1R1 ANO6 FHL2 FLNA G3BP1 SMCHD1 RBBP6 ITGB5 TNFSF12 CDC37 C5orf15 MVP PSMB6 FOXO3 KIRREL1 SLC2A4RG SOCS3 RARRES1 RPL13A EIF2AK2 NDFIP1 ZFP36 ATP10D NACA PDLIM4 RPS12 UQCRH TMEM263 PALLD SSU72 DHRS3 PARVA EPSTI1 PERP GRB2 TULP3 RRBP1 ACBD3 VDAC3 ILF3 MICU1 ANKRD35 RCN3 DYNLT1 MXRA8 EPHX1 CAMK2D BTG2 TUSC1 ATF3 LPAR1 CTSB NSFL1C ALYREF CCDC6 KIDINS220 CSRP1 LAMTOR4 SCAMP2 ESD SMIM29 TSG101 CHMP2A RPS23 MAP1LC3B RHOG KLF13 CAMLG MAML2 HOPX CAPG TSHZ2 CYP27A1 PSMB10 MATN2 CDV3 TGFB1 JAK1 DNAJA1 IFI35 COL8A1 DIXDC1 UBC PRKCSH PPM1G HNRNPL DDX21 ATP6V0B MRPL43 LYST FILIP1L ANG LXN PTGFRN OAZ1 PDCD4 TXNDC17 SRPX GLIPR2 CYGB CHCHD10 BTG1 EVA1B GPC3 MYL9 DNAJC8 DDX24 CSNK2B SELENOH LRRN4CL ANXA1 SNX1 LARP6 SMAP1 WLS COL4A2 MT-CO3 GSN COX4I1 CD59 RASL12 RARRES2 NENF TMEM243 CNBP CD74 RAB11A GOLM1 RAB24 NBL1 SOCS2 PSMD2 SAMHD1 CTTN JUND TENT5A JAGN1 AKAP12 AMOTL1 SIVA1 ATP6V0E1 CEBPZ TWF1 IFIT1 SYPL1 PTMS COL1A1 ELF2 PXK KHDRBS1 SELENOP TCF4 CFH SERPINH1 FKBP11 COPRS LAMTOR5 APLP2 REXO2 PTMA RNF213 COPA COMT MGST3 PLXDC1 SERTAD1 FSCN1 RBMS3 TMEM9 GULP1 AK1 FBLIM1 PRELID1 OTUB1 MYC H2AX ANXA11 TAPBP UBE2E3 TOM1 WBP2 TAGLN NAGK ERH CDK2AP1 PDGFRB G3BP2 MMP11 BRI3 GGT5 MBNL2 FAP IFITM2 PLEC SPCS3 SNRNP200 SLIT3 PLIN3 SRI FRMD6 GADD45B TWSG1 ANXA2 FSTL1 RPL31 SLC39A7 TRMT112 CDKN1C HDGFL3 ABI3BP BCL6 GABARAP RPS29 RGS16 TPM1 MTUS1 C1orf52 MCFD2 SOX5 MT-ATP8 ENTPD1 NR1D1 RNF149 PLAAT4 MCUB NID1 TPST1 ALDH2 DUSP1 PDGFRA CIMAP1B FAM174C FRZB DDX5 PDE3A TPR CPE SMARCE1 SF3B4 ACTR3 BAZ1B MRPS34 PLEKHA5 ATP6V0C GSTP1 BRD2 ITGB1BP1 CAT AFAP1 FN1 SPARCL1 CTSF UTRN DUT SMC1A WASHC3 CDC42EP1 AHNAK2 TUBB2A HSPA8 DNAJC4 THBS4 HSP90AA1 MORF4L1 SPATS2L PEPD HSPB1 ATP5MC3 MPZL1 SMG6 NEGR1 MMP14 PDS5B

Column: 41698_2025_1270_MOESM4_ESM.xlsx-DEG_Fibroblast_Tumour-ENSEMBL
Genes (1361): IGFBP5 FBLN5 APP TAPBP MRPL18 CHID1 TMEM243 ZNF706 KDELR1 AMOTL1 TMEM98 ASPN TCIRG1 PROS1 CALHM2 IFT57 SLC38A2 SCPEP1 GLIPR2 BCAP31 CUEDC2 C1S FGF7 TRIM22 MGST3 WLS POLR2K MAD2L2 APPL1 ATP6V1F HSPH1 HSP90B1 UQCRFS1 RARG NOVA1 GGT5 THRA GPC1 MAP2K2 PTN OLFML3 GTF2E2 COMT CHPF MAFB ARL6IP5 S100A13 RPS15 FTL CRYAB SELENOF RERG ZRANB2 ID3 EMC4 MYL6B DST BDH2 ROCK1 FHL3 NUDC PUM1 GSDMD DCN SH3BP5 ATP10D RPL36 MXRA7 EMP3 YIPF3 FARP1 IL6ST COLEC12 RARRES1 CCDC80 CRIP1 B2M SLC35B2 MAN1A1 CAPG SUCLG1 DYNLT1 PKN2 SRP19 FKBP7 TM2D1 LBH VGLL4 COPRS PCYOX1 DSTN AK2 KLF13 PPIB PRRX2 ATP6V0D1 SMPDL3A MTHFD2 DDX21 BAMBI PLK2 HIPK3 KDM1A TPM2 GOLM2 COPB1 LMCD1 MMP14 HM13 RAB11A PTMA PSAP TIMM8B CYTH3 HSPA1A MYH11 TMEM208 RNF187 CDC26 HTATSF1 NEGR1 BEX4 PRDX4 PCSK7 RARRES2 MBNL2 AUP1 MMP23B TNFSF12 HPSE2 TCEAL4 MAP3K2 FN1 FILIP1L PLXDC1 IFI16 MRPL57 RASD1 SNX1 RPS29 OTUB1 SNRPB DDAH2 SOX4 GLRX5 APH1A H1-10 CDKN1A C6orf89 SF3B4 C1orf52 DUSP1 STK24 PLPP3 CPZ CDK4 LRRC59 PLOD1 IGF2 STAT2 COL5A1 ZBTB20 NDUFAF3 SNRNP200 S100A10 TPRG1L RPL36AL LPP MAZ APLP2 ZNF503 TPST1 TCF21 SIVA1 RPS19 PCBP1 TSC22D1 HSBP1 CDK2AP1 HINT1 TUSC3 HEXA SF3B2 NR2F2 TAX1BP1 ARHGAP10 GCC2 AEBP1 DDIT4 MRPL27 NRIP1 CDV3 TPM4 EVA1B BCL6 DIO2 CCDC50 DKK3 AGPAT2 PPP1R15A ING4 CLEC2B GOLGA2 FSCN1 UROD HSPB6 DTWD1 RNH1 ISYNA1 SAR1A PLOD2 MTPN ANXA5 MTDH HTRA1 MCFD2 PLAAT4 ALDH1A1 DLC1 YIPF2 MMP11 CLNS1A TUBB2A ARMCX3 ALDH1A3 MFGE8 CYCS DDX24 CYGB ERLEC1 SLC25A37 ABCA8 PRELID1 IFI6 PTEN PCOLCE CLMP ZMAT2 TUSC1 KAT6B PEPD H2AX COL6A2 SLC25A39 FOXO1 HNRNPL PDE3A EDNRA ADRM1 LMOD1 SYNPO2 NOP10 TCEAL3 GOLGA4 FAS RGS5 STAT1 GNAI2 HES1 H3-3B SLIT2 LSAMP RTF2 PTTG1IP ATP5MF TMED4 TIMP3 TM2D2 SPHK1 TPGS2 ID4 DGCR6L TENT5A TMEM14B SH3KBP1 LIMA1 ANG SMIM3 SESN3 TRIP6 HEYL OXA1L FRZB SNX6 SOD1 PGLS BCL7C NAA38 WDR74 GTF2H5 TNFSF10 TEX264 ZFYVE21 CHD9 MRPL37 NXN TUBA1B CLSTN1 GNG12 HACD3 PHLDA1 LGALS3 CLTA NFKBIA TMEM258 COX4I1 TSC22D3 MRPL36 AK1 LRP10 IDS CRYBG3 PLEC TXN2 IFITM1 TSG101 RAB13 TSPAN4 BACE2 TXNDC17 MYDGF VCAN TRAM1 IGFBP6 TMEM165 HSPE1 MRPL43 ZBTB38 UQCC2 CXCL12 SPRY1 RPL36A NDUFS4 ARMCX1 HLA-A RHOG SMG6 LSM7 TULP3 C1R ZFP36L1 REST TPR EIF1B UFD1 RPS11 CCNDBP1 RND3 BCL3 IMP3 ERGIC3 PDLIM4 KLF3 RABAC1 OLFML2B CDC42EP1 SGCE NDUFS7 LARP6 NR4A1 DHX36 DAP SH3PXD2B TBX3 SLC39A13 CIB1 EFEMP1 ARPC3 DNAJB1 UNC50 EBPL DNAJC10 TWF2 TMEM204 BGN RPL11 LHFPL6 ANXA11 WDR1 NPC2 KIDINS220 CHMP2A PTGDS CTSK COPE G3BP1 ITGB1 ACP5 ARCN1 TCEA3 IFIT1 MX1 C5orf15 QSOX1 PRMT2 CLU SUMF1 TMEM256 RNF7 NIFK PSMA1 SERPINH1 MTCH1 ANKRD50 METTL9 ANXA1 RAB32 FAP MYLK LRFN5 COL6A3 AKR1B1 MYL12B DPY30 PRPF6 EDF1 TM9SF1 HLA-C VPS28 KIAA0930 FTH1 TMEM179B UQCRC1 OAF CPED1 MMP2 SUDS3 HEBP2 ESD PRR16 PDLIM7 PALLD UBL5 ATRAID RTF1 MBP CWC15 ATOX1 SF3A3 CEBPZ CPXM1 COL6A1 NT5E LYST RPL13A NUCB2 ALDH2 PHC2 SRI TPT1 NFYB MFAP4 NASP TWF1 NUFIP2 CAPRIN1 NOSIP ATP6V0C IL33 NDFIP1 CSGALNACT2 POSTN RNASE4 THYN1 INTS6 MAPKAP1 GNAS SAE1 SLC44A1 HIBCH JAK1 CCNH CDK14 PPP1R12A MCL1 FBXL5 TMEM59 CD248 ADM UBA52 KRT19 TGFB1 PSME2 TRAPPC5 SPTAN1 UBE2L6 CBX5 HSPB1 BRD4 TSKU MIA3 DIXDC1 BNC2 SH3GLB1 ANAPC16 SAMHD1 FAM114A1 CHLSN CCND1 CYP1B1 CEBPD ADAMTS1 CERCAM IRF2 ESR1 ILF3 SCAMP2 DYNC1H1 C11orf96 CHMP4B CDKN1C LGALS3BP GNPTG RPL24 ATP6V0B PPP1R11 RBM3 ST3GAL4 FOS SERTAD1 GSTM2 AHNAK2 PDGFRA BLOC1S1 FAM89B FBXO32 NENF TMEM35B LZTS2 TAF10 CCS SPEN SNRPE M6PR DIAPH2 FKBP8 AP2S1 MFSD1 TBC1D5 SSR3 PSMA3 RALA CXXC5 TNXB PTGFRN PLIN2 SREK1 SSR2 ORMDL1 ELF2 UBA2 TCEAL7 DNAJC4 SSB JUN APCDD1 MFAP2 S100A4 C1orf122 CD74 EMILIN1 NDN TUBB4B PTGES RPLP1 HUWE1 LAYN NINJ1 ERP44 SEC61B IFT22 PTGES3 NEU1 DAB2 SOX5 RPS12 BAG3 ATF7IP COQ4 FUS ABLIM1 EPHA3 TUBB CD276 HSPD1 NOP53 CPNE1 KMT2A SHISA5 RPS15A KIF2A CRELD2 RAP1A CTBP1 RAB34 DDX17 CST3 EBF1 VEGFB ECH1 PDPN DDX5 RFC1 NAPA RAB5IF RPP21 ATP6V1E1 IL15RA F10 NPDC1 CPVL PCDH18 PPP1CC SNAI1 ENY2 USP16 ANKRD12 FAT1 DYNC1I2 S100A16 PLEKHF1 TMEM263 MYC FKBP5 PRSS23 LSM2 TGOLN2 SOCS2 CBX1 CYP27A1 SEMA3C TAGLN CTTNBP2NL MATN2 ELN PGM1 PSMG2 FBLN1 BLVRA DERL2 SLC2A4RG PDLIM2 TOP2B SERPINE1 CNTLN DPM2 LAMTOR5 RNF24 MICU1 C3 CHCHD10 CITED2 ANGPTL2 RTN3 CST2 IFNAR1 PRKCSH URM1 MIER1 QKI GET3 GNS DDB1 EGFR CLIP3 CTTN TSPO FKBP9 EEF1G G0S2 SUPT16H ARL16 AP3B1 MSRB2 ETHE1 PGRMC2 JAZF1 EGR1 UBC NUDT4 HOPX GLMP CIZ1 PLPP5 YWHAH MAP1B JAGN1 GEM VAT1 CFD DUT WASHC3 IPO7 MVP DSE ASCC3 PPP2CB FBXO17 SRSF9 CYBRD1 NAGK MAML2 RACK1 HOXD11 RAB9A PIN4 ADI1 PRRX1 RPL31 DBNDD2 TOM1 EXOC7 SDF2 APOE NTAN1 SETX SMCHD1 YY1 GPX8 RPL14 BHLHE41 LMAN1 RPL30 ATP5F1D PDGFRL BTG1 PLAC9 TMEM176B CTNNA1 TFDP2 ALYREF S100A6 TNFRSF1A PDS5B LRP1 ETV6 CTSD TWIST2 EEA1 STAG1 ISG15 DOCK1 SPATS2L CSNK2B CD81 SPCS3 CLK1 SH3BGRL HNRNPA1 REX1BD FHL1 GOLM1 CEBPB TSHZ2 EPRS1 HOXA10 LY6E SRPX GUCY1B1 SPG21 HSP90AA1 SAMD11 ATP6V0E1 CCPG1 TMEM147 XRN1 MGP IFI27 HSPG2 MDH1 FBLIM1 DNAJA2 RRAGA AZI2 MZT2B FOXO3 RNF167 RSRC2 ANAPC11 IRF2BP2 UBE2S CSRNP1 MCUB PDGFRB CKB CCDC71L IARS2 UCHL1 CAMK2D MSN TCF4 FRMD6 TMEM176A SMS MYO1E GSN RPS19BP1 GNB2 DENND2B TXNDC5 COL5A2 TGFB1I1 MT1X CCN1 A2M KLF6 FXYD6 IL32 BRI3 AHNAK PDE5A TTC1 SERINC5 NACA HSPA1B RBMS3 PPP1R14B TBC1D2B FBLN2 GRB2 NEXN MTUS1 PBX1 PSMD11 NDUFB1 PARVA CFDP1 TRA2B TMEM50A ICAM1 COMMD2 PTGIS DNAJC8 COG5 HDGFL3 NDUFS3 PTMS SOD2 SERPINF1 SLC25A5 TMX4 MBNL1 MXRA8 NRDC MRPL40 PGRMC1 PNISR MGST1 NR1D1 FOXN3 CAND1 G3BP2 SNU13 PSMB8 CDC37 ADD3 CTSA RPL19 DBN1 MT2A GAS7 C7 PPP4C SSU72 SUMO1 EPHX1 FGFR1 PDLIM5 DDX42 RNASE1 SRSF3 CLIC1 MAGEH1 CAV1 COX5A PPA1 HDLBP TGM2 AKR1A1 RAP1B RBPMS UACA MAP4K4 PCMTD1 GNPDA1 RPS18 LRPAP1 PLAT PER3 SVBP MARVELD1 YIF1A EPS8 ESYT2 ZFR SRPRA SCAND1 MRPL14 APOD CAPZB C14orf119 TMED10 MT1E TWSG1 RCN1 S100A11 ECM1 BTG2 PNPLA2 CXCL14 UAP1 AOPEP TRMT112 FBXW5 SELENOH MRPL33 CSTB TPGS1 RBX1 IFIT3 GSTM5 AGTRAP RBBP6 RAI14 RIN2 SMAP1 AFAP1 LAMB2 PTK2 COX14 MARCKS IMMP2L AKR7A2 CMPK1 MOXD1 DEPP1 TYMP C1QTNF5 STAU1 GSTO1 ASXL1 RAB3GAP1 CNBP SCARB2 SELENOM ATP5MC3 ACTA2 DHRS3 PAMR1 NDUFA11 PHPT1 OLFML1 MRPL22 RPL27A ERH CCNY GNB1 SRM COPZ1 MRPS26 NR4A2 CLIC4 CCDC6 CHMP5 KEAP1 ACTN4 TFPI TP53I13 PRRC2C IGFBP2 DPYSL3 PLIN3 SMC1A DRG1 SNX5 CTSH CSNK1A1 ROMO1 ECHS1 ZEB1 NDUFS6 RAB24 ZCCHC24 MSRB3 RNF213 ZMYND11 MICOS10 GARS1 UBE2E3 LXN IGFBP7 PDLIM1 CALM2 STOM PSMD2 COX7B RASL11A EIF3M PPP1R10 TMEM9B MAX SLC39A7 LITAF RNF114 UBE2B HCFC1R1 SDCBP IER3 MESD PTPRG DNAJA1 SQSTM1 PRCP EIF3F CNOT4 EMP2 SF3B5 WBP2 ADAR TPM3 RASL12 BCAP29 HMGXB3 CNTN4 DCTN1 LTBP4 TNKS2 MORF4L2 UQCRH SPON1 C1RL NOTCH3 DPT SMIM29 ZNF106 AR GOLGA7 SRPRB ODC1 FAM50A BAZ1B NR1H3 P4HA2 TWIST1 HEXB HLA-B GPBP1 SMIM15 SLIT3 CRIP2 EDIL3 RPL28 ENTPD1 KIRREL1 GADD45B ALKBH7 BLVRB VPS35 GPNMB GABARAP SORBS1 BIN1 TCEA2 ERP29 FBXO7 IGF1 F2R NEDD8 KHDRBS1 SSR4 BAD PDCD4 PSMB10 RPS10 PLTP BACH1 HECTD1 SDF4 OSR2 GADD45GIP1 VAMP5 IFI35 THBS2 TRIR GFRA1 GPC3 PMP22 KLF10 CAT GULP1 LAMA2 GLS CORO1B ANXA2 CD99 PLEKHA5 VASN CSRP1 ARL1 TMEM14A LAMB1 GAS6 RNASEH2C SPON2 LAMP2 GREM1 ATF3 PLAUR SPCS1 REV3L WNT2B MPC2 SOD3 TMSB10 VDAC3 MRPL11 ECI2 RCN3 SYNGR1 COL14A1 GPX4 NME2 MPV17 ERGIC2 TIMP2 REEP3 AKAP12 UBL3 C1QTNF7 COL1A2 KLF9 COL4A2 ABI3BP EFHD1 HSP90AB1 EIF2AK2 ASAP1 MORF4L1 ATP5ME SPPL2A DAD1 CHPT1 HNRNPF LONP2 TGIF1 FAM3A TLE5 NDRG2 HSPA8 RPS23 POLR2A CIAO2B R3HCC1 NBPF1 SERPINE2 SFRP4 NOL7 SH3BGRL3 HPF1 CBLB ALDOA H1-0 INHBA TRHDE BUB3 RSRP1 CDIPT HLA-E MZT2A FUCA2 SNED1 NES ANXA4 FHL2 IL1R1 ASAH1 COA3 BDP1 NID1 CPE NSFL1C COX6B1 SMARCE1 MRPS34 UBE2I SLC40A1 ADAM33 HSD17B11 XAF1 ITGB1BP1 THBS1 GXYLT2 RSU1 LPAR1 CAMLG ATXN7L3B PRELP SOCS3 CCDC85B A4GALT TMEM47 SMAD5 RRBP1 HSPA5 GPX1 EPB41L2 ZC3HAV1 PTOV1 THBS4 SLC25A6 UTRN HEBP1 MRC2 CD63 TCEAL1 OAZ1 BRD2 ITGB5 CD59 TRIO PRXL2A RGS16 FOSB ID1 DECR1 FSTL1 CREB3L1 RGS10 TM2D3 PRPF40A GLO1 ZFHX4 CDC42 JUND TP53BP1 ZFP36 OS9 TMEM14C DHRS7 DCTN2 TNS1 SHFL GSTP1 LAMTOR4 ARHGDIB PI16 ARGLU1 ACBD3 MEA1 COL8A1 ANTXR1 FXYD5 RBFOX2 LTA4H TMEM219 ENDOD1 EVL COL1A1 N4BP2L2 PXK CAMK2N1 MAP1LC3B MPZL1 DRAP1 ANO6 TMBIM4 SLC2A3 NT5DC2 ANKRD35 BST2 CUTA BAG1 PRDX5 ISCU PARP14 FCGRT LTBP1 GINM1 OPTN CARHSP1 DNM1 GYPC SMIM26 CENPX PLPP1 DNPEP CTSF EPSTI1 CYBA VPS36 PCBD1 GLUL ADAM10 CCNL1 PPM1G FLNA MYL9 TPM1 CTSB TMEM9 CTSL SF3A1 PPP1CB DDOST ACTR3 MDK ACAP2 HP1BP3 JMJD1C GRN RNF149 CCND3 CCDC124 SH3PXD2A DNAJB12 FKBP11 PERP SRSF2 CNRIP1 ZBTB16 MED13L REXO2 PABPN1 ECE1 LRRN4CL CFH PHLDB1 SNRPN PLSCR1 ISOC2 PSMB9 SP100 POLR2B NUPR1 SELENOP BASP1 TNS2 ANK2 TMEM106C RHBDD2 MAPKAPK2 PSMB6 SVEP1 SNRPD2 GTF2B GBP2 SPARCL1 CAPN2 IFITM2 MYH9 RHOB UBE2M COPA MYOF PLXDC2 PCBP2 SYPL1 H2AZ1 METTL26 PTPN12 MOCS2
